Paper: PMC11603806
Source: Rummagene, which extracts columns of genes from supplementary tables. Genes are given as human symbols even where the study used another organism, and not in the table's order.

Column: jitc-12-11-s001.pdf-0-Specificity
Genes (10): CD8A, IL3RA, B3GAT1, CD14, PTPRC, CD4, TIGIT, TNFRSF17, CD19, HAVCR2
